Paper: PMC8725336
Source: Rummagene, which extracts columns of genes from supplementary tables. Genes are given as human symbols even where the study used another organism, and not in the table's order.

Column: 12864_2021_8228_MOESM5_ESM.xlsx-Feuil1-Lists_of_genes_forming_the_major_functional_caterories_of_cluster_IV_genes_upregulated_8_to_24_weeks_after_spawning
Caption: genes that formed the major functional categories of cluster IV are in Additional file **5**  Additional file 5
Genes (73): SPON1 CNMD PICALM TALDO1 ZP4 GPI LOX ENO3 COL6A3 PGAM2 PSPH ENO1 PGAM1 OLFML2B COL6A1 COL1A1 LUM TNC TIMP2 TGFBI PGM1 CDK4 PHGDH MYH7 SLIT2 ALDOA SFRP1 LOXL2 PGK1 ENTPD5 MMP2 COL6A2 COL12A1 MYO9B THBS2 MIF BCL2 RYR1 MYO1F ACTN2 TNNI1 DCN TNNT2 FBN2 HK1 MYH4 CD74 AURKA GNG2 PCOLCE MAPRE1 ZP3 ASPM PFKL NASP OGN CDC6 SPARC CCNE1 MAP4K1 TNNC1 ACTN3 ALDOC COL15A1 FBP2 TNNI2 PDXK COL2A1 MYOM2 GFOD2 KERA PFKP ENO2
